Source: Rummagene, which extracts columns of genes from supplementary tables. Genes are given as human symbols even where the study used another organism, and not in the table's order.

Genes (510): ALX1, ALX3, ALX4, AR, ARID3A, ARID3B, ARID5A, ARNT, ARX, ASCL1, ASCL2, ATF1, ATF3, ATF4, ATF7, ATOH1, BACH2, BARHL1, BARHL2, BARX1, BATF3, BCL6, BCL6B, BHLHA15, BHLHE22, BHLHE23, BHLHE40, BHLHE41, BMAL1, BSX, CDX1, CDX2, CEBPA, CEBPB, CEBPD, CEBPE, CEBPG, CENPB, CLOCK, CREB1, CREB3, CREB3L1, CREB3L2, CREB5, CREM, CRX, CTCF, CTCFL, CUX1, CUX2, DBP, DLX1, DLX2, DLX3, DLX4, DLX6, DMBX1, DMRT3, DUX4, DUXA, E2F1, E2F2, E2F3, E2F4, E2F6, E2F7, E2F8, EBF1, EGR1, EGR2, EGR3, EGR4, EHF, ELF1, ELF3, ELF4, ELF5, ELK1, ELK3, ELK4, EMX1, EMX2, EN1, EN2, EOMES, ERF, ERG, ESR1, ESR2, ESRRA, ESRRB, ESRRG, ESX1, ETS1, ETV1, ETV2, ETV3, ETV4, ETV5, ETV6, EVX1, EVX2, FEV, FIGLA, FLI1, FOS, FOSL1, FOSL2, FOXA1, FOXA2, FOXB1, FOXC1, FOXC2, FOXD1, FOXD2, FOXD3, FOXF2, FOXG1, FOXH1, FOXI1, FOXJ2, FOXJ3, FOXK1, FOXK2, FOXL1, FOXO1, FOXO3, FOXO4, FOXO6, FOXP1, FOXP2, FOXP3, FOXQ1, GABPA, GATA1, GATA2, GATA3, GATA4, GATA5, GATA6, GBX1, GBX2, GCM1, GCM2, GFI1, GFI1B, GLI2, GLIS1, GLIS2, GLIS3, GMEB1, GMEB2, GRHL1, GRHL2, GSC, GSC2, GSX1, GSX2, HES1, HES2, HES5, HES7, HESX1, HEY1, HEY2, HIC1, HIC2, HIF1A, HINFP, HLF, HLTF, HMBOX1, HMX1, HMX2, HMX3, HNF1A, HNF1B, HNF4A, HNF4G, HOXA10, HOXA11, HOXA13, HOXA2, HOXA5, HOXA9, HOXB13, HOXB2, HOXB3, HOXB5, HOXC10, HOXC11, HOXC12, HOXC13, HOXC9, HOXD11, HOXD12, HOXD13, HOXD3, HOXD8, HOXD9, HSF1, HSF2, HSF4, ID2, ID4, INSM1, IRF1, IRF2, IRF3, IRF4, IRF5, IRF7, IRF8, IRF9, ISL2, ISX, JDP2, JUN, JUNB, JUND, KLF1, KLF12, KLF13, KLF14, KLF16, KLF4, KLF5, KLF9, LBX1, LBX2, LEF1, LHX2, LHX3, LHX4, LHX6, LHX8, LHX9, LIN54, LMX1A, LMX1B, MAFB, MAFF, MAFG, MAFK, MAX, MECOM, MEF2A, MEF2B, MEF2C, MEF2D, MEIS1, MEIS2, MEIS3, MEOX1, MEOX2, MGA, MITF, MIXL1, MLX, MLXIP, MLXIPL, MNT, MNX1, MSC, MSX1, MSX2, MTF1, MXI1, MYB, MYBL1, MYBL2, MYC, MYCN, MYF6, MYOD1, MYOG, MZF1, NEUROD1, NEUROD2, NEUROG1, NEUROG2, NFAT5, NFATC1, NFATC2, NFATC3, NFE2, NFE2L2, NFIA, NFIC, NFIL3, NFIX, NFKB1, NFKB2, NFYA, NFYB, NHLH1, NKX2-3, NKX2-5, NKX2-8, NKX3-1, NKX3-2, NKX6-1, NKX6-2, NOBOX, NOTO, NPAS2, NR1H4, NR2C2, NR2E1, NR2E3, NR2F1, NR2F2, NR2F6, NR3C1, NR3C2, NR4A1, NR4A2, NR5A2, NRF1, NRL, OLIG1, OLIG2, OLIG3, ONECUT1, ONECUT2, ONECUT3, OTX1, OTX2, PAX1, PAX2, PAX3, PAX4, PAX5, PAX6, PAX7, PAX9, PBX1, PBX2, PBX3, PDX1, PHOX2A, PHOX2B, PITX1, PITX3, PKNOX1, PKNOX2, PLAG1, POU1F1, POU2F1, POU2F2, POU2F3, POU3F1, POU3F2, POU3F3, POU3F4, POU4F1, POU4F2, POU4F3, POU5F1, POU5F1B, POU6F1, POU6F2, PPARG, PRDM1, PROP1, PROX1, PRRX1, PRRX2, RARA, RARB, RARG, RAX, RAX2, RBPJ, REL, RELA, RELB, REST, RFX1, RFX2, RFX3, RFX4, RFX5, RHOXF1, RORA, RORB, RORC, RREB1, RUNX1, RUNX2, RUNX3, RXRA, RXRB, RXRG, SCRT1, SCRT2, SHOX, SHOX2, SIX1, SIX2, SIX3, SMAD3, SMAD4, SNAI2, SOX1, SOX10, SOX11, SOX13, SOX15, SOX17, SOX2, SOX21, SOX3, SOX4, SOX5, SOX6, SOX8, SOX9, SP1, SP2, SP3, SP4, SP8, SPDEF, SPI1, SPIB, SPIC, SPZ1, SREBF1, SREBF2, SRF, SRY, STAT1, STAT3, STAT4, STAT6, TBP, TBR1, TBX1, TBX15, TBX19, TBX2, TBX20, TBX21, TBX4, TBX5, TBXT, TCF12, TCF21, TCF3, TCF4, TCF7, TCF7L1, TCF7L2, TCFL5, TEAD1, TEAD2, TEAD3, TEAD4, TEF, TFAP2A, TFAP2B, TFAP2C, TFAP4, TFCP2, TFDP1, TFE3, TFEB, TFEC, TGIF1, TGIF2, THAP1, TP53, TP63, TP73, TWIST1, TWIST2, UNCX, USF1, USF2, VAX1, VAX2, VDR, VENTX, VSX1, VSX2, XBP1, YY1, YY2, ZBED1, ZBTB18, ZBTB33, ZBTB7A, ZBTB7B, ZBTB7C, ZEB1, ZFX, ZIC1, ZIC3, ZIC4, ZNF143, ZNF24, ZNF263, ZNF282, ZNF354C, ZNF384, ZNF410, ZNF423, ZNF740, ZSCAN4
Column: pone.0240647.s006.xlsx-ENST00000252519-binding_prot; pone.0240647.s006.xlsx-ENST00000427411-binding_prot; pone.0240647.s006.xlsx-Short_ACE2-binding_prot
Caption: with ACE2 expression DUX4 (kidney) and FOXA1 (kidney). Full prediction results are included in **S5 Table**  (XLSX)  Click here for additional data file

Genes (485): AHR, ALX1, ALX3, ALX4, AR, ARID3A, ARID3B, ARID5A, ARNT, ARX, ASCL2, ATF1, ATF4, ATF7, ATOH1, BACH1, BACH2, BATF, BATF3, BCL6, BCL6B, BHLHA15, BHLHE22, BHLHE40, BHLHE41, BMAL1, BSX, CDX1, CDX2, CEBPA, CEBPB, CEBPD, CEBPG, CENPB, CLOCK, CREB1, CREB3, CREB3L1, CREB3L2, CREB5, CREM, CRX, CTCF, CTCFL, CUX1, CUX2, DBP, DDIT3, DLX1, DLX2, DLX3, DLX4, DLX6, DMRT3, DUXA, E2F1, E2F2, E2F3, E2F4, E2F6, E2F7, E2F8, EBF1, EGR1, EGR2, EGR3, EHF, ELF1, ELF3, ELF4, ELF5, ELK1, ELK3, ELK4, EMX1, EMX2, EN2, EOMES, ERF, ERG, ESR1, ESR2, ESRRA, ESRRB, ESRRG, ESX1, ETS1, ETV1, ETV2, ETV3, ETV4, ETV5, ETV6, EVX1, EVX2, FEV, FIGLA, FLI1, FOS, FOSB, FOSL1, FOSL2, FOXA1, FOXA2, FOXB1, FOXC1, FOXC2, FOXD1, FOXD2, FOXD3, FOXF2, FOXG1, FOXH1, FOXI1, FOXJ2, FOXJ3, FOXK1, FOXK2, FOXL1, FOXO1, FOXO3, FOXO4, FOXO6, FOXP1, FOXP2, FOXP3, FOXQ1, GABPA, GATA1, GATA2, GATA3, GATA4, GATA5, GATA6, GBX1, GCM1, GCM2, GFI1, GFI1B, GLI2, GLIS1, GLIS2, GLIS3, GMEB1, GMEB2, GRHL1, GRHL2, GSC, GSX2, HAND1, HES1, HES2, HES5, HES7, HESX1, HEY1, HEY2, HIC1, HIC2, HIF1A, HINFP, HLF, HLTF, HMBOX1, HMX1, HMX2, HMX3, HNF1A, HNF1B, HNF4A, HNF4G, HOXA10, HOXA11, HOXA13, HOXA2, HOXA5, HOXA9, HOXB13, HOXB2, HOXB3, HOXC10, HOXC11, HOXC12, HOXC13, HOXC9, HOXD11, HOXD13, HOXD3, HOXD8, HOXD9, HSF1, HSF2, HSF4, ID2, ID4, INSM1, IRF1, IRF2, IRF3, IRF4, IRF5, IRF7, IRF8, IRF9, ISL2, ISX, JDP2, JUN, JUNB, JUND, KLF12, KLF13, KLF14, KLF16, KLF4, KLF5, KLF9, LBX2, LEF1, LHX2, LHX3, LHX4, LHX6, LHX9, LIN54, LMX1A, LMX1B, MAF, MAFB, MAFF, MAFG, MAFK, MAX, MECOM, MEF2A, MEF2B, MEF2C, MEF2D, MEIS1, MEIS2, MEIS3, MEOX1, MEOX2, MGA, MITF, MIXL1, MLX, MLXIP, MLXIPL, MNT, MNX1, MSC, MSX1, MSX2, MTF1, MXI1, MYB, MYBL1, MYBL2, MYC, MYCN, MYF6, MYOD1, MYOG, MZF1, NEUROD1, NEUROD2, NEUROG1, NFAT5, NFATC1, NFATC2, NFATC3, NFE2, NFE2L1, NFE2L2, NFIA, NFIC, NFIX, NFKB1, NFKB2, NFYA, NFYB, NKX2-3, NKX2-8, NKX3-1, NKX3-2, NKX6-1, NKX6-2, NOTO, NPAS2, NR1H2, NR1H3, NR1H4, NR2C2, NR2E3, NR2F1, NR2F2, NR2F6, NR3C1, NR3C2, NR4A1, NR4A2, NR5A2, NRF1, NRL, OLIG1, OLIG2, OLIG3, ONECUT1, ONECUT2, ONECUT3, OTX1, OTX2, PAX3, PAX4, PAX5, PAX6, PAX7, PAX9, PBX1, PBX2, PBX3, PDX1, PHOX2A, PHOX2B, PITX1, PITX3, PKNOX1, PKNOX2, PLAG1, POU1F1, POU2F1, POU2F2, POU2F3, POU3F1, POU3F2, POU3F3, POU3F4, POU4F1, POU4F3, POU5F1, POU5F1B, POU6F1, POU6F2, PPARA, PPARG, PRDM1, PROP1, PROX1, PRRX1, PRRX2, RARA, RARB, RARG, RAX, RBPJ, REL, RELA, RELB, REST, RFX1, RFX2, RFX3, RFX4, RFX5, RHOXF1, RORA, RORB, RORC, RREB1, RUNX1, RUNX2, RXRA, RXRB, RXRG, SCRT1, SHOX2, SIX1, SIX2, SIX3, SMAD2, SMAD3, SMAD4, SNAI2, SOX1, SOX11, SOX13, SOX15, SOX17, SOX2, SOX21, SOX3, SOX4, SOX5, SOX6, SOX8, SOX9, SP1, SP2, SP3, SP4, SP8, SPDEF, SPIB, SPIC, SPZ1, SREBF1, SREBF2, SRF, SRY, STAT1, STAT2, STAT3, STAT4, STAT5A, STAT5B, STAT6, TAL1, TBP, TBX1, TBX19, TBX2, TBX20, TBX4, TBX5, TCF12, TCF21, TCF3, TCF4, TCF7, TCF7L1, TCF7L2, TCFL5, TEAD1, TEAD2, TEAD3, TEAD4, TEF, TFAP2A, TFAP2B, TFAP2C, TFAP4, TFCP2, TFDP1, TFE3, TFEB, TFEC, TGIF1, TGIF2, THAP1, TLX1, TP53, TP63, TP73, TWIST1, TWIST2, UNCX, USF1, USF2, VAX1, VAX2, VDR, VENTX, VSX1, XBP1, YY1, YY2, ZBTB18, ZBTB33, ZBTB7A, ZBTB7B, ZBTB7C, ZEB1, ZFX, ZIC1, ZNF143, ZNF24, ZNF263, ZNF282, ZNF354C, ZNF384, ZNF410, ZNF423, ZNF740, ZSCAN4
Column: pone.0240647.s007.xlsx-correlated_TFs-correlated_gene
Caption: results are included in S5 Table and TF correlations by tissue are present in **S6 Table**  (XLSX)  Click here for additional data file

Genes (682): AARD, ABAT, ABCC2, ABCC6, ABHD6, ABLIM3, ABRACL, ACAA1, ACAA2, ACAD11, ACADS, ACAT1, ACE, ACE2, ACMSD, ACO1, ACO2, ACOT4, ACOT7, ACOX1, ACOX2, ACP5, ACSF2, ACSM2A, ACSM2B, ACSM3, ACSM5, ACSS2, ACY1, ACY3, ADH6, ADM2, AGMO, AGPAT3, AGT, AGXT2, AHCY, AHCYL2, AIFM1, AIG1, AK4, AKR1A1, AKR1C3, AKR1C4, AKR7A2, AKR7A3, ALCAM, ALDH1B1, ALDH1L1, ALDH2, ALDH3B1, ALDH4A1, ALDH7A1, ALDH8A1, ALKAL2, ALPL, AMACR, AMDHD1, AMN, AMOT, ANGPTL3, ANK3, ANKRD33B, ANKS4B, ANPEP, AOX1, APOC2, APOE, APOM, AQP11, AQP7, ARSB, ARSF, ARSL, AS3MT, ASGR2, ASL, ASPG, ASS1, ATOH7, ATP5MC3, ATP6V1B2, ATXN7L1, AVP, AZGP1, B3GNT4, B4GALT4, BAIAP2L2, BBOX1, BCHE, BDH2, BHMT, BHMT2, BIN1, BKGD, BNC2, BPHL, BTD, C10orf67, C19orf12, C1QTNF12, C2, C4A, C4B, CACNA1E, CADM4, CALML4, CAPN12, CARD10, CCDC150, CCDC200, CCL15, CDH2, CDH6, CDH9, CDHR2, CDHR3, CDHR5, CES2, CES3, CES4A, CFAP46, CFAP90, CFI, CGREF1, CHDH, CHRNA4, CHST13, CKS2, CLDN2, CLEC18A, CLEC18B, CLEC18C, CLPTM1L, CLRN3, CLTRN, CMBL, CNDP2, CNTN3, CNTNAP3B, COCH, COL19A1, COX6A2, CPN2, CPT2, CRAT, CRYL1, CRYM, CTSA, CTSB, CTSH, CTSV, CUBN, CXCL14, CYB5A, CYP17A1, CYP21A2, CYP27A1, CYP27B1, CYP2B6, CYP2C9, CYP2J2, CYP4A11, CYP4A22, CYP4F12, CYP4F2, CYP4F3, CYP8B1, DAB2, DBI, DCSTAMP, DDC, DDO, DECR2, DEPDC7, DHTKD1, DIO1, DMGDH, DMRTA1, DNAJC12, DNAJC16, DNAJC22, DNPH1, DOK4, DOK6, DPEP1, DPF3, DPP4, DPYS, DSEL, E2F3, EAF2, EBNA1BP2, ECHDC3, ECHS1, EHHADH, ENPEP, ENPP3, ENPP6, ENPP7, ENTPD2, ENTPD5, ENTREP2, EPB41L3, ERBB3, ERI3, ERICH5, ESPL1, ESPN, ETFA, ETFB, ETNK2, EVA1A, EXOC3L4, F12, FABP3, FADS6, FAH, FAHD1, FAM135B, FAM151A, FAM20C, FBP1, FCAMR, FERMT1, FGFR4, FMO1, FN3K, FOLH1, FOLR1, FRMD5, FTCD, FTCDNL1, FTL, FUOM, FUT3, FUT5, FUT6, G6PC1, GALM, GALNT11, GAMT, GAS2L3, GBA3, GCDH, GCH1, GCHFR, GCSH, GDA, GGH, GGT1, GHRHR, GIPC2, GJB1, GJB2, GK, GLB1L, GLB1L2, GLB1L3, GLDC, GLIS1, GLMP, GLOD5, GLRX, GLS, GLTPD2, GLUD1, GLUD2, GLYAT, GLYATL1, GLYCTK, GMNC, GNPDA1, GPD1, GPHN, GPHRB, GPR155, GPT2, GPX3, GREB1, GRHPR, GRIA3, GRTP1, GSS, H2AC1, H2BC1, HAAO, HADH, HAGH, HAPLN4, HAVCR2, HCN3, HDHD3, HDIP1, HECW1, HGD, HHLA2, HMGCL, HMOX1, HNF1A, HNF4A, HNF4G, HPN, HSD17B14, HSD17B3, HSPB8, HYAL1, IDH1, IGF2BP1, IGSF11, IL17RB, IL22RA1, IL32, ILDR2, INHBC, IQGAP2, IRAG2, ISOC2, IYD, KCNAB2, KCNG2, KCNH6, KCNJ15, KCNK10, KCNK5, KHDRBS2, KHK, KIAA1549, KIF21A, KL, KMO, KYNU, L2HGDH, L3MBTL4, LACTB2, LAMP1, LAMTOR5, LBX2, LDHD, LGALS2, LGI3, LGMN, LIN52, LRMDA, LRP2, LRRC19, LRRC43, MAF, MAIP1, MAJIN, MAOB, MAP7D2, MAPT, MCAT, MDH1, MEI4, METTL1, MFSD12, MGAM, MGST1, MIA2, MINPP1, MISP, MLXIPL, MME, MMP24, MPST, MROH2A, MSRA, MSRB1, MT1E, MT1F, MT1H, MT1X, MTARC2, MTCH2, MTFR1, MTHFD1, MTHFS, MTMR11, MTNR1A, MTTP, MYLK4, MYO7A, MYO7B, MYOM3, MYORG, NAPSA, NAT8, NCKAP5, NEFH, NEK6, NGEF, NHEJ1, NHERF1, NHERF4, NIPSNAP1, NIT2, NKAIN4, NLRP6, NOX4, NPC1L1, NPL, NQO2, NR1H4, NT5DC1, NUDT8, NUTM2F, NXNL2, NYX, OCIAD2, OCSTAMP, OGG1, OIT3, OOSP1, OSBPL6, P4HA2, PACC1, PAH, PAIP2B, PAOX, PBLD, PC, PCBD1, PCCA, PCCB, PCDHAC1, PCK1, PCTP, PCYOX1, PDE7A, PDF, PDSS1, PDSS2, PDZK1, PDZK1IP1, PEPD, PFKFB2, PFN3, PGPEP1, PIGR, PKLR, PLA2G12B, PLAAT2, PLAAT3, PLD1, PLEKHB2, PLG, PMM1, PNMA6A, PNPLA3, PNPO, PPARA, PPP1R16B, PRAME, PRAP1, PRELID1, PRLR, PROC, PRODH2, PROS1, PROZ, PRSS51, PRSS55, PSAT1, PTER, PTGR1, PTH2R, PTPRD, PWWP3B, QDPR, QPRT, RAB11FIP3, RAB29, RASSF4, RBM47, RBP5, RDH5, REEP1, REEP6, RENBP, RETSAT, RFFL, RGL1, RGS14, RHBDL1, RHOBTB1, RNF128, RNF152, RNF157, RNF186, RTCA, RTCB, RTKN, RUNDC3B, SAMD5, SCN8A, SCN9A, SCRN2, SDHB, SDHC, SEMA4G, SERPINC1, SERPINF2, SERPINI1, SFXN1, SFXN2, SFXN5, SH2D6, SH3GL2, SHBG, SHMT1, SLC10A2, SLC12A6, SLC13A1, SLC13A2, SLC13A3, SLC16A1, SLC16A10, SLC16A13, SLC16A4, SLC16A9, SLC17A1, SLC17A2, SLC17A3, SLC17A4, SLC17A5, SLC1A1, SLC22A11, SLC22A12, SLC22A13, SLC22A2, SLC22A24, SLC22A4, SLC22A5, SLC22A6, SLC22A7, SLC22A8, SLC23A1, SLC25A10, SLC25A42, SLC25A44, SLC26A1, SLC27A2, SLC28A1, SLC2A2, SLC2A5, SLC2A9, SLC30A2, SLC31A2, SLC34A1, SLC34A3, SLC35D2, SLC36A1, SLC36A2, SLC37A4, SLC39A11, SLC39A4, SLC39A5, SLC3A1, SLC3A2, SLC44A4, SLC47A1, SLC47A2, SLC4A4, SLC51A, SLC51B, SLC5A10, SLC5A11, SLC5A12, SLC5A2, SLC5A8, SLC5A9, SLC67A1, SLC6A13, SLC6A19, SLC7A7, SLC7A8, SLC7A9, SMIM10L2A, SMIM24, SMPD1, SMPDL3A, SNX30, SOAT2, SOBP, SORD, SOWAHB, SPAG5, SSX2IP, ST18, STEAP1, STON2, STRADB, STRIP2, STX3, SUCLG1, SUCLG2, SUGCT, SUSD2, SUSD3, SYN2, SYT6, SYT9, TACO1, TCN2, TDP2, TEX55, TFEC, TGFBR3L, THPO, TIGD2, TINAG, TM4SF5, TM6SF2, TM7SF3, TMED6, TMEM106A, TMEM132E, TMEM150A, TMEM150B, TMEM174, TMEM176A, TMEM176B, TMEM192, TMEM252, TMEM52, TMEM82, TMIGD1, TMT1B, TNIK, TPMT, TPP1, TRABD2A, TRABD2B, TREH, TRIM10, TRIM14, TRIM15, TRIM6, TRIM71, TRIP13, TRPC7, TRPM3, TSPAN1, TSPAN18, TST, TTC29, TTC38, TTLL6, TTYH3, TUBA4B, TUBAL3, TUBB4A, TXN, TXNDC17, TYMS, UCN3, UGT1A1, UGT1A10, UGT1A6, UGT1A7, UGT1A9, UGT2A3, UGT2B10, UGT2B7, UGT3A1, UGT3A2, UNC79, UPK1B, USH1C, UTP4, VIL1, VNN1, VRK3, VSTM5, WDR72, XPNPEP2, XYLB, ZNF804B, ZNRF2, ZYG11A
Column: pone.0240647.s008.xlsx-ACE2_kidney_-_cortex_correlatio-correlated_gene
Caption: testis, colon, and kidney which are highly correlated (>0.8) with ACE2 (Tables 1 and **S7**)  (XLSX)  Click here for additional data file

Paper: PMC7592753
